Paper: PMC10076743
Source: Rummagene, which extracts columns of genes from supplementary tables. Genes are given as human symbols even where the study used another organism, and not in the table's order.

Column: Table1.docx-0-Unnamed_0
Caption: Click here for additional data file
Genes (5): DCN, JMJD6, LUM, NID1, RET
